Gene lists read by software from the paper's tables and supplementary files (Rummagene). Names were converted to human gene symbols, whatever the organism studied; row order is not kept.

Genes (13): RUNX1, BCOR, NRAS, CBLC, TP53, EZH2, DNMT3A, CEBPA, KDM6A, PTPN11, BCORL1, SH2B3, ASXL1
Column: v1.xml-Table_4-Gene

Paper: PMC12221781
